Paper: PMC3975470
Source: Rummagene, which extracts columns of genes from supplementary tables. Genes are given as human symbols even where the study used another organism, and not in the table's order.

Column: bt22-2-0083.nxml--Isozyme
Caption: 15 and the ELOVL4 gene on chromosome 6 have been identified in ichthyosis patients (**Table 2**)  VLCFA-related genes mutated in inherited diseasesELOVL4HACD1 (PTPLA)TER (TECR)CERS3ABCA12FA2HABCD1ACOX1HSD17β4
Genes (6): CERS1 CERS2 CERS3 CERS4 CERS5 CERS6

Column: bt22-2-0083.nxml--Gene
Genes (6): ABCA12 ABCD1 ACOX1 CERS3 ELOVL4 FA2H
